Paper: PMC9355377
Source: Rummagene, which extracts columns of genes from supplementary tables. Genes are given as human symbols even where the study used another organism, and not in the table's order.

Column: Table_1.docx-0-Gene
Caption: QPCR measurement was conducted using the qPCR mix-HS SYBR+LowROX (Evrogen, Russia) with gene-specific primers (**Supplementary File**)  Click here for additional data file
Genes (18): SCN5A, TBXT, MYH7, GJA5, MEF2C, TNNT2, ISL1, FLNC, PKP2, DMPK, ACTN2, GATA4, TRPM4, DSP, GAPDH, HCN4, SCN4B, JUP
